Paper: PMC3766266 (part 79 of 105)
Gene lists read by software from the paper's tables and supplementary files (Rummagene). Names were converted to human gene symbols, whatever the organism studied; row order is not kept.

Column: 1476-4598-12-70-S6.xlsx-c2_all_v3_1_symbols_7ARACNE_FAe-Unnamed_285
Genes (344): ABL1, ABT1, ACBD6, ACLY, ACSL4, ACTA2, ACVR1B, ADI1, AGO2, AGTRAP, AKAP7, ALAS1, ALDH2, AMFR, APOA4, ARL4C, ARSB, ASCC1, ASPA, ASPM, ASXL2, ATF4, ATG3, ATP2C1, ATP5MC1, AURKA, B3GALNT1, BACH1, BBOX1, BDKRB1, BOD1L1, CACNA1A, CACNG4, CACUL1, CADPS, CBFB, CCNA2, CCNB2, CCNC, CCR5, CD300LF, CD302, CD52, CD59, CDCA4, CDKN1A, CEBPA, CEP83, CFAP69, CFD, CFLAR, CIDEB, CLEC4A, CLK3, CMPK2, COA3, COL2A1, COLGALT1, COPB1, CORO1C, CPSF2, CPT1A, CR1L, CRIM1, CRYL1, CSTF3, DBT, DDX39A, DDX42, DEAF1, DET1, DHODH, DHX15, DHX36, DIPK1A, DLGAP4, DLGAP5, DSC3, DSCC1, DUSP4, DYSF, EGFR, EHD3, ELOC, ENTPD4, ENTR1, EPAS1, EPRS1, ERAP1, ERBB3, EVI2A, F12, F3, FAAH, FADS2, FAM156A, FAM219B, FANCA, FBXO34, FOXP4, FUBP1, FZD6, GAB1, GABARAPL1, GALK1, GINS2, GIP, GLA, GLRB, GLTP, GMNN, GNG2, GNPAT, GNPTG, GPR180, GPR27, GPSM2, GREB1L, GREM2, GRID1, GRIK2, GRIN2B, GRK5, GSN, GYS2, H4C11, HADHB, HEY1, HLA-DMA, HLA-DPA1, HLA-E, HMGB3, HMGXB4, HMOX1, HNRNPH3, HNRNPU, HOXD10, ICOS, IFI27, IFT25, IL17RA, IL1RAP, INTS6, IQSEC2, ITGA9, ITGB3BP, ITIH3, ITPKB, ITPRIP, JAK2, JPH1, KANK1, KCNMB2, KCTD12, KDF1, KDSR, KIF2B, KIRREL2, KLC1, KLC2, KLF5, KLHDC2, KRT222, LBR, LDAF1, LEPROT, LHX2, LOXL2, LPAR1, LPXN, LRRC17, LSG1, LY75, LZTS1, MAFB, MAN1A1, MAP4, MAP4K4, MAP7D2, MARCHF6, MED1, MED6, MIB1, MID2, MOSPD1, MPPED1, MPZL2, MRPL24, MRPL39, MRPL4, MRPS27, MTAP, MXI1, MYC, NCAM1, NDUFA13, NEU1, NGRN, NIBAN2, NLK, NNAT, NR1D2, NUMA1, OAZ2, OR2S2, OR4E2, OR6N1, ORMDL1, P2RX4, PAPOLA, PATZ1, PAX5, PCDH1, PDK1, PDZRN4, PENK, PGBD1, PGK1, PHYHD1, PID1, PIK3CD, PIMREG, PLEKHF2, PLEKHH1, PLK1, PLPP3, PMVK, PNPO, POPDC2, POU2AF1, PPARG, PPBP, PPIP5K2, PPP1CC, PPP1R13L, PPP1R2, PPWD1, PRKCB, PRPH, PRR13, PSMA5, PSMB9, PTEN, PTGS1, PTPRB, PUM1, PUM3, PYY, RABGAP1L, RACK1, RALGPS2, RARG, RARRES1, RBM8A, RBMX2, RGS20, RHOU, RILP, RNF130, ROBO1, RPL10, RPL35A, RPLP2, RPS19, RRP1B, RSPH1, SCN11A, SCRN1, SDC2, SDHB, SET, SHCBP1, SHLD2, SIPA1L1, SKA3, SKOR1, SKP2, SLC12A2, SLC1A4, SLC22A3, SLC25A32, SLC39A6, SLC4A1, SLC67A1, SLC6A19, SLC7A7, SLITRK1, SLTM, SMAP2, SMARCD3, SNRK, SOCS1, SORCS3, SP5, SPARC, SPATS2L, SQLE, STK25, STK38, STRN3, TAAR8, TANGO2, TENT2, TFPI, THBS1, THUMPD2, TJP3, TLX1, TMEM144, TMEM184B, TMEM63A, TMPO, TNN, TOR1A, TP53RK, TPM3, TRIM41, TRIM59, TRIP4, TRMT10A, TRPC4AP, TSG101, TSPAN13, TTC3, TUFT1, UBASH3B, UBE2G1, UBE2I, UBXN8, UGGT1, UNC93B1, UPF2, VIM, VOPP1, ZBED11, ZFP57, ZHX2, ZMYM2, ZNF207, ZNF217, ZNF580, ZNF614, ZNF704, ZNF74

Column: 1476-4598-12-70-S6.xlsx-c2_all_v3_1_symbols_7ARACNE_FAe-Unnamed_286
Genes (330): A1CF, ABCC3, ABCC4, ABHD5, ABLIM1, ADAMTS5, ADH1B, ADPGK, AHNAK, AKAP12, AKTIP, ALDH1A1, ALMS1, ALOX5, ALOX5AP, ANAPC11, ANKRD24, ANO10, AP3S1, APBB1IP, ARHGDIB, ARHGEF7, ARIH1, ATF3, ATF7IP, ATP2A2, ATP2B1, ATP2B2, ATP6V1H, AZIN1, B3GALNT1, B3GALT2, B3GNT3, B4GALT1, BAHCC1, BBOX1, BCAR1, BCL2L11, BDKRB2, BICC1, BLTP3B, BNIP2, BRD2, BTBD17, C11orf86, C1orf115, C5orf22, C8orf82, CACNA1H, CADPS2, CALCRL, CAPRIN1, CBLB, CBS, CCT7, CD34, CDC20, CDC25B, CDCP1, CDK7, CEBPZ, CENPA, CEP85, CFAP36, CFLAR, CHGB, CKS1B, CKS2, CLDN8, CLDND1, CNOT7, COL6A1, COL6A2, COPS2, COX8A, CPSF4, CRIM1, CTSA, CTXN1, CYB5A, CYP11B2, DAD1, DCLK3, DDX3Y, DEPP1, DHX58, DHX8, DIPK1C, DLC1, DLX4, DNAJC16, DPY19L1, DTNA, DUSP5, DYNLL1, EEF1A2, EFHC1, EHF, EHMT2, EIF2S3, ELP2, ENPP2, ENPP5, EP300, EPHA7, FAM162A, FAM184A, FAN1, FBL, FCRL2, FDFT1, FGD6, FGF18, FHL1, FNBP1, FOXC1, FRZB, GAA, GALNT10, GCH1, GEMIN4, GIP, GIPR, GJA1, GLDC, GSK3B, GTF3C3, H2AC20, H3C7, HAUS5, HAX1, HDLBP, HGSNAT, HIC2, HIP1, HLA-DPB1, HMGB2, HOXA3, HOXA5, HTATIP2, HYAL2, HYOU1, IARS2, ICE1, IER2, IFI6, IFITM3, IFNGR1, IGF2, ISL2, ITPRID2, JAZF1, KIAA0586, KIF14, KLF3, LBH, LCN2, LDAF1, LDHB, LEF1, LMCD1, LRR1, LSM14A, LTA, LTBP1, LY6D, LYPLA1, MAK16, MAP2K4, MAP3K7CL, MARCKS, MARCKSL1, MBD2, MCCC2, MCOLN2, MINAR1, MISP, MKI67, MNX1, MOXD1, MPHOSPH10, MRPL42, MYOD1, NAALAD2, NAB1, NALF1, NDEL1, NDUFAF5, NEK2, NFIC, NME6, NME7, NMU, NOVA1, NPTN, NR2C2, NR2C2AP, NR4A3, NUDT7, NXPE3, OARD1, OFD1, OPTN, OR10C1, OR4D1, PAG1, PARP8, PARVA, PDHB, PDIA3, PGM2L1, PHF6, PIH1D2, PILRB, PIP4K2A, PIPOX, PKP2, PLCB3, PLCL1, PLEKHF2, PLIN2, PLPP3, PLXNA2, PMS1, POLR2E, POLRMT, POU4F1, PPA2, PPM1A, PPP4R2, PRDX5, PRPF31, PRPF8, PRR16, PRXL2B, PTBP3, PTGIR, PTPRM, QRFPR, RAP1B, RAP1GAP2, RASA2, RBBP8, RBM15B, RBM39, RGS1, RHOT2, RIF1, RIT1, RNF114, RNH1, ROCK2, RPL37, RPS25, RRS1, RSAD2, RTN3, RUNX1T1, S100A6, SAP30L, SCIN, SDC4, SERINC3, SERP2, SFR1, SGTA, SHCBP1, SKP2, SLC1A5, SLC25A13, SLC25A24, SLC35A1, SLC35F2, SMOX, SNRNP70, SNRPD3, SOAT1, SPC24, SPIRE1, SRFBP1, SRGN, SRM, SUPT7L, SUZ12, SYTL2, TAFA3, TCF7L1, TECR, TEKT1, TESMIN, TFAP2D, THBD, THPO, TM9SF4, TMED1, TMEM126A, TMEM129, TMEM144, TMEM43, TMEM62, TNS1, TOGARAM1, TOR4A, TPM1, TRA2A, TRIM29, TRIP6, TSEN15, TSPAN5, TUBB2A, TUBB4B, TWF1, TYROBP, UBAC1, UBE2L6, UHMK1, UNC80, URB2, USP32, VCAN, VPS35, VSX1, WDR77, ZC3HC1, ZCCHC24, ZFAND5, ZFPM2, ZNF141, ZNF439, ZNF444

Column: 1476-4598-12-70-S6.xlsx-c2_all_v3_1_symbols_7ARACNE_FAe-Unnamed_287
Genes (328): ABCG2, ACKR3, ACSF2, AHR, AHSA1, ALAS1, ALDH2, ANK2, ANO6, ANP32E, AOC3, AP1S3, AP3D1, ARAP3, ARF4, ARHGAP1, ARHGAP44, ARHGDIB, ARHGEF4, ARID3C, ARL3, ASB3, ASS1, ATP5IF1, B3GALT5, BAD, BCAP31, BCO2, BECN1, BFSP1, C1orf21, C6orf132, CA10, CA7, CACNA1D, CALCOCO2, CALCR, CASP9, CBX7, CCDC85B, CD48, CD55, CD74, CD9, CDC14A, CDC6, CDKN1A, CEACAM6, CEP83, CFTR, CHKB, CRAT, CSTF2, CTNNBL1, CTPS1, CTRB2, CTSK, CUL2, CUL9, CUX1, CXCL1, CXCL11, CXCL8, CZIB, DAG1, DCK, DLX2, DNAJC15, DNM1L, DOCK4, DPYSL2, DRC5, DST, DYSF, EBPL, EIF2S1, EIF5, ELOVL5, ELP3, ENAH, ENO1, ENPEP, EPAS1, EPHB1, EPPIN, EPS8L1, ERBB4, ESD, EXOSC5, EXT1, FAM162A, FBLN2, FBXO7, FIGN, FN1, FNBP1L, FNBP4, FOLH1, FRG1, FSCN1, FSTL1, FUT9, FXN, FXYD6, GABARAP, GATA3, GCNT2, GNA15, GNS, GOLPH3L, GPNMB, GPR85, GRIK3, GSAP, GXYLT1, H2AC18, H2AZ2, HAS3, HCN4, HDAC2, HLA-DQA1, HNRNPUL1, HOXB1, HPGD, HPS3, HSPE1, HTATSF1, HVCN1, IDO2, IFIT2, IFITM3, IGF1R, IGFBP1, IGFBP7, IPCEF1, IRAK4, ITGA4, ITPKB, ITPRIPL2, JCHAIN, KCNE1, KCTD3, KIF2C, KIF3B, KITLG, KLF7, KLK11, LAMA4, LATS2, LETM2, LRFN4, LRRC8C, LRRFIP1, LSG1, MAGEA3, MAGEA4, MAMLD1, MAP1LC3B, MAP3K1, MAST2, MBOAT2, MCM2, MED18, MEST, MET, METTL16, METTL21A, METTL2B, MIOS, MLF1, MRPS24, MSANTD3, MTX2, MYB, MYEOV, NAP1L2, NDRG1, NID1, NKRF, NKX6-1, NLRX1, NME4, NOD2, NOL8, NPHP4, NPM3, NPR3, NRAP, NSMCE1, NUCKS1, NXT1, OCIAD2, OGN, OR14J1, OR2W1, ORC1, OTUD4, PARD6G, PARVB, PCNA, PDCD6IP, PDE6A, PDE7A, PDE7B, PDGFB, PFKP, PHACTR2, PIAS1, PLA2G12B, PLAUR, PLCB4, PLEKHF2, PLEKHH1, POLD1, PPBP, PPFIBP1, PPY, PRC1, PRDX4, PRIM2, PRKCQ, PROK1, PRRC2C, PRRG4, PSEN1, PTCRA, PTEN, PTPN2, PTPRE, RAI14, RAPGEF5, RAPH1, RARRES1, RASSF4, RBFOX2, RCSD1, RETREG3, RFC1, RHBG, RHEB, RHOBTB3, RNF103, ROBO4, RPL22L1, RPL27, RPL37A, RPS18, RPS6KA1, RSAD1, SAA1, SCAF11, SCP2, SELENBP1, SERINC1, SFRP1, SGK2, SHCBP1, SHISA2, SLC1A6, SLC39A14, SLCO3A1, SMPD1, SNX6, SORL1, SOS1, SPAG1, SPART, SPINK2, SPN, SRRT, SSR3, STAP2, STC2, STOX2, STX7, SURF2, SV2A, TAOK1, TBC1D4, TCTA, TFAP2B, TFCP2, TGDS, TIMP1, TK2, TM6SF1, TM9SF2, TMC7, TMEFF1, TMEM123, TMEM14A, TMEM62, TMPRSS2, TMTC3, TNFSF9, TPRA1, TRIM24, TRPM4, TSC1, TSPAN12, TSPAN7, TTYH3, TUBGCP6, TXNIP, UBE2F, UBE2W, USP19, USP7, UST, VCX2, VOPP1, VPS13A, VPS13C, VPS41, VRK1, VSNL1, WASHC5, WDHD1, WDR37, WLS, WRAP73, YJU2B, ZMPSTE24, ZNF430, ZNF532, ZNF750, ZNF92, ZWINT

Column: 1476-4598-12-70-S6.xlsx-c2_all_v3_1_symbols_7ARACNE_FAe-Unnamed_288
Genes (335): ABCC4, ACBD5, ACOD1, ADAM10, AHNAK, AKIRIN1, ALYREF, ANKRD17, ANKRD27, ANKRD37, AQP4, ARAP1, ARHGAP18, ARHGAP29, ARHGEF16, ARID4A, ARMCX6, BAG3, BCL2, BET1, BHLHE40, BRCA1, BRIX1, C1QTNF1, CAD, CASP3, CASP9, CAVIN1, CCL3, CCND1, CD72, CDC14A, CDCA2, CDKN1A, CDO1, CEACAM21, CEP170, CES2, CGAS, CHRNA6, CIAO1, CKMT1B, CLOCK, CMAS, CNPY2, COL5A1, CRP, CTNNA1, CYP2E1, DCX, DDX10, DDX19A, DEF6, DEPDC7, DGCR2, DLGAP5, DLX1, DNAJC28, DNMBP, DOCK10, DOCK9, DRC10, DYNC2H1, DYNC2I1, DYNLT1, EBP, ECEL1, EFHC1, EFHD2, EGFR, EGR1, EHF, EIF2S1, EIF5B, ELOVL2, EMP1, ENDOD1, EPB41L3, ERAP1, FAM149A, FANCG, FERMT3, FGF18, FLAD1, FRAT2, FSCN2, FTH1, FTO, FXN, FXR1, G3BP1, GAA, GALNT2, GATA5, GBP1, GBP4, GCLC, GFRA1, GLRX, GMFB, GNB2, GNRHR, GPM6B, GPR107, GRM7, GSK3B, H3-3A, HBA1, HERC1, HEXIM1, HLA-DQA2, HLF, HMGB3, HNRNPA0, HOXB3, HPCAL1, HS3ST3A1, HSD17B8, HSPA1L, HTATIP2, HTR1A, ID1, IFIH1, IFIT1, IFNGR1, IGFBP3, IKZF1, IL12A, ILF3, INSM1, IRAG2, ITGA4, ITGB5, KCNK3, KLF11, KLF4, KPNA1, KPNB1, KRT14, KRT7, LAMC1, LAPTM5, LGALS7, LHFPL6, LIMS1, LRP11, LRRK1, LSM12, LSM7, LUC7L2, LYSMD2, MAN2A1, MAP2, MAP4K4, MAPK6, MARCKS, MASTL, MCHR2, MCL1, MELK, MIER3, MORN2, MRPL1, MRPL49, MSC, MTERF2, MTMR11, MTMR12, MYADM, MYO1E, NABP2, NBAS, NCOA4, NDUFC1, NEDD4L, NFATC3, NFIA, NFIB, NOLC1, NOP9, NPAS1, NQO1, NRBP2, NREP, NTF3, OR2T1, OR4A16, OR4F29, OSBPL6, PADI2, PARP4, PAX8, PDE4B, PDIA3, PENK, PER1, PER2, PGD, PHACTR4, PHF7, PHLDA1, PIGO, PIGX, PIK3CD, PLCB2, PLEKHA1, PLPPR3, PMAIP1, PMPCA, POGK, POU4F2, PPIA, PPP1R15A, PPP1R15B, PPP2R2C, PRKCB, PRKG1, PRPS2, PSD2, PSEN2, PSMA1, PSMB10, PSMB2, PSMB6, PSMB8, PTMA, PTPN12, PTPRA, PTPRF, PURB, PUS1, QPCT, RAB11FIP3, RAB29, RABGGTB, RAP1GAP2, RBBP7, RBP4, RETREG1, RGS19, RHOH, RHOU, RNF11, RNF13, RNLS, RPL35A, RPL38, RPS6KB2, RRAGC, S100A14, SCHIP1, SCT, SDCCAG8, SDHA, SEC61G, SEPTIN7, SERTM2, SETD9, SGMS1, SH3BP1, SH3KBP1, SHANK2, SHOC2, SLC10A1, SLC12A9, SLC1A7, SLC35B3, SLC5A3, SLC7A8, SLIT3, SOS2, SOX6, SPHK2, SPRED2, SPTLC2, SRR, SRSF1, ST3GAL6, STAM, STEAP3, STON1, STT3A, SYPL1, SYT12, TANC1, TAPBP, TBCE, TCF4, TFAP2A, TFDP1, TFPI, TG, TGFB1, TGFBR3, TIPIN, TLE4, TM6SF1, TMEM132A, TMEM171, TMEM184A, TNFRSF12A, TNKS2, TPSB2, TPST2, TRIM56, TTC17, TTR, TUBB, TUBB4B, U2SURP, UBA3, UBE2L3, UMOD, USP1, UXS1, VEGFA, VSIG2, VWF, WDFY2, WDFY3, WNT7A, WWOX, XPO1, XPO5, XRCC4, ZDHHC3, ZEB2, ZFP69, ZGRF1, ZKSCAN3, ZMAT3, ZNF165, ZNF429, ZNF454, ZNF623

Column: 1476-4598-12-70-S6.xlsx-c2_all_v3_1_symbols_7ARACNE_FAe-Unnamed_289
Genes (331): AASS, ABCG1, ABHD12, ACAA1, ACACB, ACADSB, ACSL1, ACTG1, ADAMTS8, AK4, AKR1C1, ALDH3A2, ALS2CL, ALX3, AMIGO2, ANKRD13A, ANOS1, ANXA1, ANXA4, ARFIP1, ARHGEF12, ARHGEF2, ARHGEF40, ARID3B, ATP5MC3, ATRN, AURKA, B3GNT5, BCL2L13, BCS1L, BDH2, BLNK, BUB1, C11orf58, C1orf21, CALCOCO1, CAV1, CCDC28A, CCN5, CCNY, CCR6, CD38, CD8A, CDK5R1, CDKN2A, CENPM, CHAC2, CHD9, CHODL, CHST10, CHST14, CKAP2L, CLDN3, CLEC12A, CLMP, CLP1, CLTC, CLU, CMTR1, CNOT8, CNOT9, COMMD4, COMT, COPZ2, CPQ, CTR9, CXCL6, CYCS, DARS2, DAZ2, DCLRE1B, DCTN5, DDX3X, DHRS3, DLC1, DLK1, DNAAF3, DNAJB5, DOCK9, DPP7, DRG1, DUSP10, DUSP28, DYRK2, EEIG1, EGFR, EIF1, EIF2AK2, ELMO2, EOMES, ESF1, FAH, FANCL, FASTKD4, FBN2, FGB, FGFR4, FOXD1, FSD1L, FSTL1, FUNDC1, FYCO1, GALK2, GATA6, GBP7, GLMN, GLO1, GLUD1, GNAI1, GNB1, GRID2IP, GRIN2B, GSTM5, GSTO2, GUCY1B1, H2AZ1, H2BC5, HECTD4, HLA-DRB1, HNRNPA2B1, HSPG2, HYAL1, IDH1, IDI1, IKBKB, IKZF3, IL15, IL1A, ILKAP, IMMP1L, INCENP, INTS4, IQGAP2, ITGA4, ITGB7, ITSN1, KCNIP4, KCNK1, KHDRBS1, KIAA1143, KIF22, KISS1R, KLC1, KLF5, KLHL9, KRABD4, KRI1, KRTAP5-2, L2HGDH, LASP1, LAT2, LCLAT1, LEF1, LGALS9, LNP1, LOXL1, LPCAT2, LPXN, LSM12, LSM5, LTB4R, LYST, MAGED1, MAP1A, MAP2K5, MCF2L, MCM10, MCM2, MCM6, MDC1, MECOM, MED6, MELK, METTL2B, MGMT, MINPP1, MMP10, MPDZ, MRE11, MTCL1, MTHFD1, MTMR3, NANS, NAV1, NBPF11, NDUFS8, NEK1, NFATC2IP, NME7, NOC2L, NOP58, NOS1AP, NPY5R, NR0B1, NT5DC1, OAS1, OBP2B, OLA1, OPN3, OR2G3, OR2H1, P2RY10, PACRG, PAK6, PAPPA2, PAPSS2, PCDH9, PDGFC, PGBD5, PGLYRP2, PGM3, PHACTR4, PHF19, PLA2G4A, PLIN2, PLS3, PMCH, PMPCA, PPP2CA, PPP2R5E, PRDX1, PREPL, PRICKLE2, PRKRIP1, PRP4K, PSMB9, PTEN, PTGR1, PTP4A2, PTPN1, PTPN2, QSOX1, RAPGEF4, RASL11B, RASSF5, RASSF6, RBM38, RBPMS, RELT, RERG, RHOBTB2, RHOD, RHOF, RNASE3, RNF146, RNF4, ROBO3, RPS6KA5, RUVBL2, RXRB, SCML2, SCTR, SECTM1, SENP6, SEPHS2, SERP1, SF3B1, SGIP1, SIX5, SLC16A3, SLC25A36, SLC2A1, SLC38A1, SLC43A3, SMAD6, SMC2, SMPD3, SNF8, SNRPD1, SNX11, SOD2, SPINT1, SPP2, SPTA1, SPTLC2, SSBP4, SSNA1, ST13, STAM, STARD10, STARD4, STC1, STEAP4, STK10, STMN2, STOM, STXBP1, STXBP5L, SUB1, SYMPK, TAGLN2, TBC1D25, TBC1D9B, TBX1, TBXA2R, TCAF1, TCOF1, TCP11L1, TESPA1, TGFBI, THOC1, TIGAR, TMTC3, TP53INP2, TPX2, TRAF3IP2, TRAF3IP3, TRIM22, TRMT6, TSPAN14, TTC39B, TTC9, UBAP2L, UBE2H, UFD1, UGDH, USP39, USP7, VDAC3, XPNPEP1, XXYLT1, YWHAZ, ZDHHC12, ZIC2, ZNF112, ZNF133, ZNF436, ZNF576, ZNF593, ZNF630, ZNRF3

Column: 1476-4598-12-70-S6.xlsx-c2_all_v3_1_symbols_7ARACNE_FAe-Unnamed_290
Genes (334): ABO, ADCY7, ADD3, AFG3L2, AHNAK, AKAP1, AKAP10, ALDH1A3, ALDOB, ALPK3, ALYREF, ANKRD55, ANP32E, APOBEC3G, ARID1A, ARPC1B, ASF1B, ASH1L, ATF5, ATM, ATP6V1C1, AVEN, B4GALT1, BCKDK, BCL2L15, BDKRB2, BIN1, BIRC5, BPHL, BRICD5, BTBD2, BUB1, C1orf174, CA2, CAD, CALB2, CAPS, CAT, CBR1, CCDC107, CCDC146, CCL19, CCL2, CCN5, CCNYL1, CD47, CD79A, CDCA8, CDKN1B, CEACAM6, CEBPG, CEBPZ, CENPU, CHAF1A, CHD3, CHKB, CLDN3, CLPTM1, CNTRL, COL12A1, COL25A1, COL5A1, COL9A3, COX6A1, COX7B, CPQ, CPT1A, CRB3, CRTAM, CRYZ, CST6, CTR9, DACH1, DBN1, DCTPP1, DCUN1D4, DEK, DEPDC1B, DHRS3, DIAPH1, DIMT1, DKK1, DNM1, DPP6, DRD4, DSTN, DUT, DYNLL1, DYNLT2, DYRK3, EBNA1BP2, EEF1AKMT1, EIF2B3, EIF3M, ELAVL3, EOLA2, EPHA5, EPHX1, EPN1, ERCC6L, ERCC6L2, ERMP1, ESYT3, FAM229B, FAT1, FEN1, FHL1, FOXD3, FOXN3, FOXO1, FYTTD1, GALNT14, GAP43, GDNF, GFM2, GHDC, GIT2, GLP1R, GPM6B, GPR137B, GPR65, GTSE1, H1-2, H2BC15, H4C3, H6PD, HECTD1, HELZ2, HEPACAM2, HHIP, HLA-DRB3, HLA-E, HOXB7, HS3ST2, HYCC1, IER5, IFT57, IL18, ILF3, ILKAP, INSIG2, IPMK, IREB2, ITGA2, ITIH5, ITPKB, JAG1, JAZF1, KATNIP, KIF11, KIF14, KIF3A, KLHL25, KMT5A, KRT14, KRT17, LACTB, LAPTM4A, LCP1, LDHA, LDLRAD4, LMO3, LSS, LST1, LYVE1, MAN2A2, MAP3K11, MARCHF5, MAST2, MFAP2, MICU1, MOB3B, MPHOSPH6, MPV17, MRPL28, MRPL33, MTMR14, MTO1, MTTP, MUC4, MYB, MYL12A, NAP1L1, NCAM1, NEK7, NFIB, NNMT, NOP2, NSD3, NUBP1, OR1A2, OR1L3, OR1M1, OS9, P2RX4, P4HA1, P4HA2, PARD6B, PCNA, PCNT, PDIA3, PDPK1, PGCKA1, PHF11, PHF12, PJA1, PLAAT3, PLAG1, PLCXD1, PLD1, PLEKHB1, PLPP7, PMM1, POLR2F, POSTN, POU6F2, PPFIA1, PPIA, PPP1CA, PPP1R1B, PPP2CB, PPP2R2A, PPP2R5C, PPTC7, PRL, PRR15, PRRX1, PSMG2, PTPRE, PTPRO, PUM2, RAB37, RALBP1, RALGPS2, RAP1GAP2, RASA4, RCC1, REG1B, RELN, RERE, RET, RFC1, RGCC, RHOBTB3, RIMKLA, RNLS, RPA3, RPGR, RPL39, RUVBL1, S100A10, S100A11, SAMD8, SEC22B, SENP3, SEPTIN10, SEPTIN4, SERPINB2, SERPINB5, SERPINB8, SGK3, SGPP1, SHANK3, SKIL, SLC19A2, SLC1A4, SLC2A2, SLC38A2, SLC39A7, SLC4A7, SLC6A14, SLC7A5, SLFN12, SMAD7, SMARCD1, SNX8, SOCS6, SOD2, SPIN3, SPTAN1, SREBF2, SRPK2, SRR, SRRM4, ST3GAL5, STAC, STMN1, SYCP1, SYNE3, SYNGR1, SYT2, TAL1, TANGO2, TAS2R45, TEX10, TGFB1, TGIF2, TIMP3, TLN2, TMEM14C, TMEM237, TMEM41A, TMEM45B, TMOD3, TNFAIP2, TOB1, TP63, TRPC4, TSGA13, TSPAN13, TSPYL2, TTC39A, TUG1, TXNIP, TYMS, USP35, USP40, UTP25, VAMP5, VDR, VEGFA, VLDLR, VTI1B, VWF, WDR11, WDR5B, WNT10B, ZBTB25, ZBTB47, ZBTB49, ZNF492, ZNF611, ZNF703, ZNF83

Column: 1476-4598-12-70-S6.xlsx-c2_all_v3_1_symbols_7ARACNE_FAe-Unnamed_291
Genes (329): ACOX2, ACP4, ACSL1, ACSL3, ACTBL2, ADGRL1, ADM, AGTR2, AKR1C2, ARAP2, ARHGAP10, ARHGEF2, ARL14, ARPC3, ASPSCR1, ATP13A3, ATP5PF, B4GALNT3, BAX, BCAM, BCL7B, BID, BRCA1, BTG3, BUB1, BZW2, C6orf120, C6orf58, CALM1, CAPZA2, CARS1, CASK, CAST, CCDC107, CCDC28B, CCDC69, CCDC83, CCL3, CCNB1, CCND3, CCNE2, CCR1, CD22, CDC23, CDC42EP5, CDC6, CDC7, CDK8, CDKN1A, CDKN2C, CDON, CLK3, CMSS1, COA1, COL16A1, COL1A2, CORO1A, COX5B, CPSF4, CRYAB, CRYBA2, CSMD1, CSRP2, CTBS, CTSB, CXCL9, CYTIP, DCAF6, DCLK2, DCTPP1, DDIT4, DDX6, DENND2B, DGKA, DGUOK, DLGAP5, DNAH8, DNER, DNMT1, DPCD, DPYSL3, DUSP6, DYNC1I1, EBAG9, ECHDC3, EDIL3, EFHD1, EHF, EIF4EBP2, EMC1, ERBIN, ESPL1, FAABTP, FANCI, FEZ1, FGD4, FKBP11, FMO2, FOXK2, FOXO1, FPR2, FSD1, GALR3, GALT, GAR1, GART, GBP2, GFM2, GGTA1, GJA1, GJA3, GJB6, GNA11, GOLGA2, GRTP1, GSTK1, GZMK, H4C3, H4C9, HCN1, HIGD1A, HLA-DRB5, HNF1B, HOXB6, ICE1, ITPKB, JAK1, KATNA1, KCNC4, KHK, KIF9, KITLG, KLHDC3, KLHL5, KLHL7, KRT18, LCK, LCP1, LGMN, LIPT1, LITAF, LMNB1, LMNB2, LMX1A, LPL, LRIG1, LTBP1, LY75, LYRM9, MACIR, MAL, MAN1A2, MAP3K3, MAP4K5, MARCHF1, MAST4, MCM6, MCUB, MED25, MEIS3, MGAT2, MMP14, MMP16, MOB3A, MOB3B, MOCS3, MORF4L2, MPP1, MRPL24, MRPS30, MSN, MT2A, MTCL2, MVK, MYCL, MYEF2, NACA, NAV1, NCAPH2, NCF2, NCOA1, NCS1, NDUFA13, NDUFS2, NDUFS8, NEK6, NMT1, NPY5R, NRAS, NUCB1, NUDT1, OGG1, OR1L1, OR5H6, OR7G1, P4HA1, PAN2, PARD6B, PAWR, PBLD, PDE4C, PDE4DIP, PFDN4, PGAP6, PHACTR1, PHF20, PIAS1, PIK3CD, PKM, PKP2, PKP3, PLA2R1, PLOD2, PM20D2, PMAIP1, PNISR, PNLIPRP3, POFUT2, POU4F1, PPFIBP2, PPM1D, PPP1CB, PPP1R13B, PPP1R3C, PPP2R1A, PPP2R5C, PPP6R2, PRB1, PRCP, PRELID1, PREPL, PRMT1, PRR15, PSAT1, PTGDS, PTGES2, PTK7, PTRH2, PWP1, RAB1A, RBM41, RBPJ, RFX3, RGS4, RHBDF2, RIC1, RIMS3, RNF144A, RPAP2, RPL23, RPL41, RRP9, RYR1, S100A11, SCAND3, SCCPDH, SDC2, SENP6, SERPING1, SESN3, SF1, SH2B2, SIK3, SIRPA, SLC13A1, SLC22A23, SLC25A4, SLC25A44, SLC2A3, SLC35F5, SLC37A3, SLC38A7, SLIT2, SLPI, SMIM15, SNRNP35, SNTB2, SNX10, SNX24, SORL1, SOX4, SPTB, SQOR, SRPRB, SSH1, SSX2IP, ST3GAL1, STARD10, STOX2, SUN2, SYT12, TAGLN, TCERG1L, TDRD7, TFAP2B, TFRC, TLR2, TMED5, TMEM129, TMEM250, TMEM59L, TNS4, TPBG, TPD52L2, TPM3, TRAFD1, TRMT10B, TSC22D3, TTC39A, TUFT1, TXLNA, UBA3, UBE2G2, UBE2R2, UHRF1, URB2, VIM, WNT5A, XPO1, XPOT, XYLT1, YPEL1, ZFP36L2, ZG16B, ZIC2, ZMYM3, ZNF585A, ZNF658, ZYX

Column: 1476-4598-12-70-S6.xlsx-c2_all_v3_1_symbols_7ARACNE_FAe-Unnamed_292
Genes (326): AASS, ACTC1, ADAM11, ADH5, ADIPOQ, AHNAK2, AKAP9, AKT2, ALDH3B2, ANGPTL2, ANKRD1, ANP32E, AP1S2, APOC1, APOE, AR, ARFIP1, ARHGAP27, ASH1L, ATP1B1, ATP6V0B, ATP6V0D1, B2M, BACC1, BCL9L, BIRC3, BIRC5, BLZF1, BNIP3L, BORCS7, BUB1B, C1QBP, C1orf50, CALR, CAMK4, CAPN9, CARNMT1, CAST, CAT, CBX3, CCK, CCL3L1, CCN2, CCR5, CCT2, CCT7, CD27, CD82, CDC16, CDCA3, CDK17, CES1, CETN3, CHD2, CHIT1, CHMP4B, CISH, CKLF, CKS2, CLEC11A, CLIP4, CNOT12, CNOT9, COIL, COL18A1, COL6A2, COQ3, CPSF6, CRLF3, CSDE1, CTPS1, DDA1, DLX2, DMD, DNAJC3, DNPH1, DOCK10, DSCAML1, DTWD1, E2F7, ECE2, EGF, EHD4, ELOVL5, EPDR1, EPN3, ERBB2, EXOC6B, F8, FAM117A, FAM234A, FAM89A, FASTKD2, FEZ1, FHL1, FMNL2, FMR1, FOXN3, GM2A, GNA12, GPATCH8, GPC1, GRK5, GSTT1, GTPBP6, H1-2, H2AZ2, H2BC21, H3C3, HACL2, HLA-F, HLCS, HMGCR, HMGN5, HNRNPA3, HOXD10, HPRT1, HS3ST3B1, HSD17B11, HSPA8, HSPD1, HTT, IDO1, IFI27L2, IGF2BP2, IL17C, INCENP, ING3, IRAG2, IRF2BPL, ITGAV, ITGB1, ITGB2, ITM2C, KAT2B, KATNB1, KCNE2, KCNJ14, KDM4B, KDM7A, KIAA1586, KIF15, KLRC2, KPNB1, LCK, LDHA, LDLRAD4, LIMS2, LIPE, LMNA, LUZP1, MAFK, MAP2K4, MAP3K20, MAPK6, MAX, MBD4, MCM6, MCTP2, MDK, METTL15, MISP, MND1, MPC2, MPRIP, MRPL23, MRPS12, MSMO1, MUC12, MUC16, MYO10, MYO1C, MZT2A, NAPSA, NCOA3, NDC80, NDRG4, NDST1, NDUFA5, NF2, NHLRC2, NIBAN3, NME1, NOL7, NPFF, NPNT, NPRL2, NRGN, NSFL1C, NUDT1, NUDT21, NUP85, OR1J2, OR2A25, OR5H2, OTUB2, OTUD4, PBX3, PDIA4, PEPD, PER3, PGAM1, PHLDB1, PI3, PIK3CB, PKN2, PLAAT3, PLAU, PLEC, PLEK2, PLEKHA7, PPARA, PPIF, PPP1CC, PPP2R1B, PRDX6, PRR13, PSMD4, PSME3, PTCH2, PTPRT, PVALB, RAC2, RAPGEF2, RBL1, RBM15, RBMS1, RDH11, RHOC, ROGDI, RPL36A, RPRM, RPS23, RPS6KA3, RRP1, SCAMP5, SEMA3E, SEMA4D, SEMA4F, SEPTIN4, SEPTIN6, SERPINB2, SESN1, SFXN3, SHISA2, SHISAL2A, SIGMAR1, SIK3, SIM1, SIN3B, SIRT2, SKP2, SLC25A5, SLC26A2, SLC27A6, SLC2A4, SLC31A1, SLC35F3, SLC39A14, SLC45A4, SLC68A1, SLC6A14, SLC6A6, SMC2, SMCHD1, SNN, SOX13, SPAG16, SPATA20, SPINK2, SPTBN1, SRCAP, SRSF4, ST6GALNAC2, STIP1, STRA8, STXBP5L, SUB1, SUMO1, SVOP, SYTL2, TATDN1, TCL1A, TFAM, TFAP2C, TFRC, TGFBR2, TJP2, TK1, TKT, TLCD3A, TM2D1, TMBIM1, TMC6, TMEM106C, TMEM9B, TOP2A, TRAF3, TRIM29, TRIM64, TRMT6, TRPT1, TSC22D3, TSEN34, TUT4, TXNL4A, TYROBP, UCN, USP1, USP51, VSIG10, WBP2, WRAP73, XBP1, XRCC1, ZBTB10, ZCCHC10, ZDHHC15, ZDHHC5, ZFAND3, ZMPSTE24, ZNF134, ZNF644, ZNF675, ZNF71, ZYX

Column: 1476-4598-12-70-S6.xlsx-c2_all_v3_1_symbols_7ARACNE_FAe-Unnamed_293
Genes (325): ABCF2, ABHD14A, ACOX2, ADCY1, AGPAT5, AK9, ALMS1, ALS2, ANAPC2, APOH, APRT, AQP1, ARHGAP1, ARPC4, ASPM, ATP2B2, ATP5PO, ATP6V0E2, ATP8B1, BCL11A, BCLAF3, BLCAP, C1D, C1QC, C1orf210, C3orf52, CA12, CALCA, CASP6, CASZ1, CAT, CCDC28A, CCL24, CCL4, CCL5, CCNA2, CCNE1, CD37, CD9, CDC42, CDKN3, CEBPG, CELF4, CENPK, CEP57, CEP83, CFAP52, CFAP74, CHMP7, CIB1, CLDN10, CNOT4, COL11A2, COL18A1, COL4A6, COX8A, CPNE3, CPSF6, CR1, CREBL2, CTDSP2, CTPS1, CTXN1, CWH43, CXCL16, CXCL17, CYB561, CYP11A1, DBR1, DENND5B, DGKD, DMAC2, DNAJC1, DNAJC15, DST, DSTN, EDEM2, EFCC1, EFR3A, EIF2S1, EIF3J, EIF4A3, EIF6, ELAPOR1, EPAS1, EPHB6, EXO1, FADS3, FAM13A, FAM8A1, FBXO15, FERMT1, FKBP11, FLNB, FST, FZD1, FZD4, FZD5, GABRA4, GALNT6, GBGT1, GCHFR, GDPD5, GGPS1, GHRH, GNA15, GNB1, GNGT2, GOLT1B, GPX1, GRK5, GRN, GSTO1, GTF2A1, GTPBP4, GUCA1B, H2AZ1, H4C7, HES6, HHEX, HIF1A, HLA-G, HMCN2, HMGB2, HSD17B11, HSPE1, HTR3B, IFITM1, IFNAR2, IGF2, IL6R, INHBA, INMT, IRAK3, IRX5, ITPKB, IWS1, JADE2, JAM3, JMJD6, KCNK5, KCTD10, KIAA1586, KIF3B, KL, KLF6, KLHL7, KNG1, KPNA5, KRT7, LACTB2, LAMA3, LAMC1, LGALS3BP, LRCH2, LRP1, MAD2L1, MAGED1, MAP1B, MAP2, MAPKAPK3, MARCKS, MCM4, ME3, MED31, MED9, METTL5, MICU1, MLLT3, MMP9, MOB1B, MPP7, MRGPRX4, MRPL39, MRPS17, MRPS30, MRPS33, MSH2, MSI1, MSRB2, MT1B, MT1H, MYB, MYL6B, MYT1L, N4BP1, NBN, NCAPD2, NCOR1, NIBAN1, NME2, NOTCH3, NPM1, NPY1R, NR1H2, NREP, NUMA1, NXPH3, OPHN1, OPLAH, OR4K5, OTOF, PACS2, PAGR1, PCDH8, PCSK6, PHACTR3, PIK3CD, PIP4K2B, PLAU, PLCD1, PLPP4, PMAIP1, PNPLA4, POGLUT3, POLE3, POLR2B, POLR2C, PON2, POU4F3, PPP2R5A, PRICKLE2, PRKCB, PRKDC, PRTN3, PSIP1, PSMA1, PSMB3, PTCH1, PTGER2, PTGS1, PTPRA, PYY, RAD1, RASSF8, RBM47, RECK, RHOBTB1, RIPK4, RNASEH2B, RNF13, RPL31, RPLP0, RPS5, RRAGD, RTN3, RTRAF, S1PR4, SANBR, SCAMP4, SDC2, SECISBP2L, SELPLG, SEMA6A, SFN, SH3TC2, SH3YL1, SIM1, SIT1, SLC16A3, SLC25A44, SLC2A5, SLC35A2, SLC35D4, SLC39A11, SLC3A1, SLC41A1, SLC6A3, SLC6A8, SLCO5A1, SNAPC1, SNRNP70, SOCS2, SPHK1, SPOCD1, SPTBN2, SRGN, SRSF3, SRSF5, SRXN1, STC1, STIL, STX3, SYNGR2, SYNJ2, SYTL5, TAS2R16, TASP1, TBX2, TBXT, TERF1, TFAP2B, TFDP1, TGFA, TGFBI, TIMP3, TMEM140, TMEM97, TNFAIP3, TNFSF4, TOP2A, TPD52L1, TRPS1, TRPT1, TSC22D1, TSC22D3, TSHB, TSLIG3A, TULP4, UBXN1, UGT2B10, USP5, USP9X, VDR, XIRP1, YWHAE, ZBTB14, ZC3H15, ZDHHC2, ZNF148, ZNF408, ZNF473, ZNF662, ZNF703, ZNF721

Column: 1476-4598-12-70-S6.xlsx-c2_all_v3_1_symbols_7ARACNE_FAe-Unnamed_294
Genes (325): ABCC5, ABCD1, ACER3, ACR, ACTC1, ADNP2, AFDN, AFG1L, AHCYL2, AKT3, ANKRD36B, ANKRD49, ANO6, APC2, APH1B, APOBEC3G, AQP4, ARF6, ARHGAP11A, ARHGEF7, ARK2C, ASB1, ASB15, ATP1B1, ATP5F1A, BACE2, BET1, BIK, BMP8B, BMPR1A, BNIP3L, BORCS5, BRI3BP, BRWD1, BUB1, C19orf33, C4BPB, CAST, CBX2, CCL23, CCL5, CCNA1, CCND2, CCNF, CCT6A, CD69, CDC20, CDK2AP1, CEBPG, CELF1, CENPF, CENPM, CEP72, CERS4, CETN3, CIAPIN1, CKS2, CLEC2B, CLEC7A, CLINT1, COL3A1, COL6A1, CPNE2, CSTPP1, CTNND2, CTPS2, CTR9, CUL1, CXCL14, DAP3, DBF4, DCC, DCX, DDIT4, DENND11, DGKG, DISP2, DLGAP5, DNAJC11, DNPH1, DPY30, DPYSL3, DSG3, DSP, E2F5, EBI3, EDN3, EGR2, EMC1, EML6, EPS15L1, ERCC2, ERO1A, ETNK2, EXOC6, EXT2, FAM171B, FASN, FAT1, FBXW11, FETUB, FEZ1, FGR, FKBP10, FOSL2, GAD2, GALR2, GCLM, GHRHR, GJC1, GLIS2, GNAI1, GNAQ, GNG11, GNPAT, GPHN, GREM1, GRINA, GTF2H1, H2AZ2, HCFC1R1, HDAC1, HDC, HEMGN, HERC4, HGFAC, HGSNAT, HLA-DRB4, HMGB1, HMGN1, HSPA8, HSPA9, HTATSF1, HTR1A, HTT, IBTK, IGFBP4, IL17RB, IL6, KHNYN, KIAA0825, KIF18B, KLF2, KLF7, KLHL28, KLK1, KPNA1, KRAS, KRT18, KRT20, KRT6A, KRT7, KYNU, LACTB2, LAD1, LAMA2, LASP1, LDLRAD3, LGALS1, LPGAT1, LPP, LRCH2, LRFN2, LRRC75B, LRRN1, LUC7L, LYSMD2, LZTS2, MAGEA12, MALL, MANF, MAP2K4, MAP3K4, MAPK9, MBD3, MBD6, MCM2, MCM9, MED25, MED8, MGAM, MICALL1, MLF1, MOXD1, MTFMT, MX1, MXRA7, NDN, NEDD4, NEK9, NFE2L1, NKX2-5, NKX2-8, NME3, NNMT, NR6A1, NT5DC2, NUDT15, NUP107, NUP62, OR4A5, OR51G1, ORC1, OSBPL2, OSR2, OXR1, P4HA2, PC, PCOLCE, PGM2, PHLPP1, PICALM, PILRB, PLCE1, PLEKHA2, PLIN5, PLLP, PLSCR2, PPAN, PPP2R5B, PPP3R1, PPP4R4, PRIM1, PRKAB2, PRKAR2B, PRR5L, PRRG2, PSMA2, PSMB9, PTGR1, PTMA, PXK, PXMP2, RAB17, RAD51C, RASGRF1, RBPJL, RCN1, RESF1, RHOB, RHOQ, RIN1, RNASE4, RNASEH2A, RNF111, RPL18A, RPLP1, RRM1, RRP1B, RSPH9, RTCB, S1PR3, SAR1A, SCP2, SEPHS1, SERPINA6, SERPINB9, SERPINI1, SEZ6, SF3A1, SKAP2, SKIL, SLC12A9, SLC1A1, SLC22A11, SLC25A5, SLC35B1, SLC3A1, SLC41A3, SMAD5, SMARCA4, SMC2, SNTB2, SPRN, SQSTM1, SRC, SSTR1, STIL, STK39, STMN3, STRA6, STX18, STX1A, SULF2, SUMO2, SUN1, SYNM, SYTL1, TAF2, TBL1XR1, TCIRG1, TERF2, TFAM, TM7SF3, TMEM52B, TMEM91, TMPRSS2, TNS3, TOR1B, TOX2, TP53INP1, TRIM31, TRIM46, TSC22D3, TSPAN9, TTC28, TTC7A, TYRO3, UBE2B, USP9X, UXS1, VDAC3, VPS35, WASF2, WDR64, WIPI1, WRNIP1, WTIP, XAB2, XK, ZNF24, ZNF484, ZNF518A, ZNF785, ZNHIT1

Column: 1476-4598-12-70-S6.xlsx-c2_all_v3_1_symbols_7ARACNE_FAe-Unnamed_295
Genes (315): ABHD14A, ABI2, ACACA, ACSL3, ACTR2, ADAP2, ADD2, ADGRV1, AGR3, AJUBA, ALDH5A1, ALYREF, AOX1, ARG2, ASH2L, ASS1, ATG3, ATL2, ATP6V1A, ATXN3, AZIN1, BAMBI, BANK1, BBS12, BCL11A, BHLHE41, BLVRB, C16orf54, C20orf141, C3AR1, CAD, CASP8, CAVIN1, CBLN2, CCL7, CCN1, CCNB1, CCND2, CCR1, CDC25C, CDC27, CDKN2B, CENPE, CFAP263, CFI, CHPF, CIPC, CLIP4, CMTM8, CMTR1, COL24A1, COL4A5, CPD, CPSF6, CRCP, CREB1, CRYZL1, CSTF2T, CSTF3, CXCL11, CXCL12, DAZAP1, DBP, DCLK1, DDB2, DDX41, DDX60, DEF6, DENND2B, DISP3, DYRK3, ELOF1, ELOVL6, ENAH, ENOSF1, EPHB1, EPRS1, ETV5, FAM43A, FCHO1, FDFT1, FKBP7, FN1, FSHR, FUBP1, FUT4, FXYD2, GALNT1, GBP4, GCC2, GDE1, GGT5, GHSR, GLP1R, GLUL, GMNN, GNAI2, GNG12, GRHPR, GRIA3, GTF2A2, GTF2H4, GTF2I, H1-2, H3C4, HCAR3, HIGD2A, HLF, HMGA2, HMGN5, HNRNPDL, HSD17B4, HSP90AB1, HSPE1, HYI, IFITM1, IGF1R, IGFBP5, IL10, IL1RAP, INCENP, INHBA, INTS8, IRF2BP2, ISG20, ISOC1, ITGA5, ITPRID2, KBTBD2, KCNA1, KDM2B, KEAP1, KIF18B, KIF23, KLF13, KLHL23, KMT5C, KRT12, KRT15, KRT71, L1CAM, L3HYPDH, LAMP2, LBP, LCP1, LGALSL, LITAF, LMNA, LRRC59, LY96, M6PR, MAP2K4, MAP6D1, MAPK8IP3, MCM7, MCM8, MDH1, MILR1, MLYCD, MMP24, MOB3B, MORN2, MPDZ, MRGPRX4, MSMO1, MT1A, MTUS1, MYBL2, MYO15B, MYOM1, NAF1, NCAPG, NCF2, NCOR1, NDFIP1, NDUFA3, NDUFS6, NFKBIA, NFYB, NKPD1, NLGN2, NOXO1, NPAT, NR4A1, NRSN2, NSD1, NUCB1, OR51B4, OR5H2, PAFAH1B3, PCNT, PCP4, PCYT2, PDE1C, PDGFD, PELO, PI4K2B, PIGU, PIK3R3, PKDREJ, PLGRKT, POLR1A, POLR2J, PPARGC1A, PPIF, PPL, PPP1R18, PPP2R3C, PPP2R5C, PRG2, PRKD1, PRPF38A, PRPF40A, PSMA3, PTPN7, RAB5A, RAPGEF5, RASA1, RASGRP1, RBCK1, RBP4, RFTN1, RGS20, RORA, RPLP2, RPRD2, RRAS, SCN11A, SCUBE3, SDCBP2, SERPINB2, SERPINH1, SF3B1, SFXN2, SH3GLB2, SIRT5, SLC16A9, SLC1A5, SLC27A2, SLC35A1, SLC35F5, SLC3A2, SLC51A, SLC66A3, SLF2, SMC5, SMCO4, SND1, SNW1, SNX16, SNX20, SOBP, SOD1, SPATA2, SPPL2A, SPPL2B, SPTBN1, SREBF1, SRPX, SRSF11, SRSF4, STAMBP, STRN, SUPT3H, TAAR2, TAF4B, TCEAL2, TCL1A, TENT4B, TENT5A, TERT, TFDP1, TFF3, TGM2, THAP10, TM2D3, TMEM131, TMEM135, TMEM222, TNFAIP1, TNFSF11, TOB2, TONSL, TRAIP, TRIM44, TSC22D3, TSHZ1, TSKU, TUBB, TUBB2A, UBA52, UBAC1, UBAC2, UBR5, UCK2, USP21, USP4, VARS1, VAX1, VAX2, VBP1, VPS13C, WEE1, XKR4, ZBTB7C, ZFP37, ZFPL1, ZMYND11, ZMYND8, ZNF394, ZNF618, ZNF638, ZNF770, ZNF837, ZSCAN5A
